Paper: PMC10085880
Gene lists read by software from the paper's tables and supplementary files (Rummagene). Names were converted to human gene symbols, whatever the organism studied; row order is not kept.

Column: main.nxml--Gene
Caption: of 25 key genes in other inflammatory pathways and their interactions are shown in **Table 6**  The inflammatory pathways of strong potential target genesDDX58EGFRIFNAR1IFNAR2IL6STIL6RIRAK4MAPK1MAPK8MAPK9MAPK10MAPK13MAPK14MYD88PIK3CAPIK3R1PIK3R3PRKCAPRKCBSTAT2STAT3SYKTRAF3TRAF6TLR4
Genes (55): CHUK CSF2 CSF3 CXCL8 EGFR IFNA14 IFNA21 IFNA4 IFNA8 IFNAR1 IFNAR2 IKBKB IKBKG IL12A IL12B IL1B IL6R IL6ST IRAK1 IRAK4 JAK1 JUN MAP3K7 MAPK1 MAPK10 MAPK11 MAPK12 MAPK13 MAPK14 MAPK3 MAPK8 MAPK9 MYD88 NFKB1 PIK3CA PIK3CB PIK3R1 PIK3R2 PIK3R3 PLCG1 PLCG2 PRKCA PRKCB PRKCG RELA RIGI STAT1 STAT2 STAT3 SYK TLR4 TNF TNFRSF1A TRAF3 TRAF6

Column: main.nxml--Gene_symbol
Genes (25): EGFR IFNAR1 IFNAR2 IL6R IL6ST IRAK4 MAPK1 MAPK10 MAPK13 MAPK14 MAPK8 MAPK9 MYD88 PIK3CA PIK3R1 PIK3R3 PRKCA PRKCB RIGI STAT2 STAT3 SYK TLR4 TRAF3 TRAF6
